Gene lists read by software from the paper's tables and supplementary files (Rummagene). Names were converted to human gene symbols, whatever the organism studied; row order is not kept.

Genes (12): RPS16 RPS17 RPS18 RPS19 RPS20 RPS21 RPS23 RPS24 RPS25 RPS26 RPS27 RPS28
Column: au5c00206_si_001.pdf-1-S15

Paper: PMC12117441
